Paper: PMC11314348
Source: Rummagene, which extracts columns of genes from supplementary tables. Genes are given as human symbols even where the study used another organism, and not in the table's order.

Column: dp1403a175.nxml-Table_2-Subject_number
Genes (9): C12orf57, C2, C3, C4A, C5, C6, C7, C9, SUPT20H
